Paper: PMC4986044
Gene lists read by software from the paper's tables and supplementary files (Rummagene). Names were converted to human gene symbols, whatever the organism studied; row order is not kept.

Column: main.nxml--Symbol
Caption: core PP2A subunits that have been identified and their chromosomal location is presented in **Table 1**  List of PP2A subunit genes and their chromosomal location in humanPPP2R1APPP2R1BPPP2R2APPP2R2BPPP2R2CPPP2R2DPPP2R5APPP2R5BPPP2R5CPPP2R5DPPP2R5EPPP2R3ASTRNSTRN3STRN4PPP2CAPPP2CB
Genes (17): PPP2CA, PPP2CB, PPP2R1A, PPP2R1B, PPP2R2A, PPP2R2B, PPP2R2C, PPP2R2D, PPP2R3A, PPP2R5A, PPP2R5B, PPP2R5C, PPP2R5D, PPP2R5E, STRN, STRN3, STRN4
